Paper: PMC11787326
Gene lists read by software from the paper's tables and supplementary files (Rummagene). Names were converted to human gene symbols, whatever the organism studied; row order is not kept.

Column: 41540_2025_493_MOESM1_ESM.docx-0-Species
Genes (141): STAT3 CREBBP PPARG CHEK2 CEBPA E2F4 YY1 JUNB GRK5 PLK1 SP1 CDK4 PAK4 MAP3K8 HGF CDK1 IKBKB NR2C2 PRKAA1 DYRK2 CSK AKT1 BRAF PGR TGFB1 CAMKK1 MAPK12 TP53 ATR RPS6KA4 NFATC1 AKT3 FOXO3 MITF INSR HIF1A PIM2 MAP2K1 PRKCA RAC1 TBK1 ETV1 PRKACA CDK2 PRKAR2A YES1 ARAF ABL1 PRKCZ CAMK2B ELK1 CREB1 MYC RPS6KA5 TGFBR2 MAPK11 CSNK1E FGF2 TFRC WT1 PIM1 MAPK1 RELA PRKD1 JUN VEGFA EGFR STAT5A EGF BUB1 RFX1 LCK PTEN AURKA OSM PRKDC PDPK1 MAX MAFB TRAF6 AGT RPS6KA3 GSK3A DAPK1 BDNF PRKAA2 RIGI PIM3 PPP3CB AHR MAPK3 MAPK8 CDK6 PAK2 ARNT MAPKAPK2 PRKAR2B CDK5 CHEK1 ATM IGF1R MAPK13 STAT1 E2F1 CDK9 AKT2 TFAP2A BCL6 PRKCE NFKB1 PTK2B MAPK14 FYN PPP3CA CHUK SMAD3 PSEN1 SRC CSNK2A1 NOLC1 USF1 IL1B IRF1 SGK1 AR STAT2 PPP2CA PIN1 SMAD4 GSK3B TNF PRKCB MAPK10 RARA FOS RPS6KA2 MAP3K7 PAK1 RUNX2 FOXO1 EGR1

Column: 41540_2025_493_MOESM4_ESM.xlsx-MES_ATT-Nodes
Genes (71): MAPK1 DAPK1 AGT NFKB1 EGF ATR PDPK1 NFATC1 DYRK2 RPS6KA3 PRKAA1 FOXO3 FOS SMAD3 TP53 PRKDC CHEK1 SMAD4 AKT3 MAX MAP3K8 AKT1 MAP3K7 PGR STAT1 AKT2 PTEN FOXO1 MAP2K1 EGFR GSK3A TNF CSK MAPKAPK2 MAPK12 STAT3 HIF1A CHEK2 FGF2 CREBBP JUN OSM PTK2B YY1 ABL1 MAPK8 PPARG PIN1 PRKAA2 LCK TFRC RAC1 BDNF BCL6 ATM MAPK13 HGF GRK5 AR PPP2CA RFX1 ARNT RUNX2 PRKCZ CDK4 FYN E2F1 CREB1 SP1 RELA CDK1

Column: 41540_2025_493_MOESM4_ESM.xlsx-MES_SIF-Node1
Genes (56): PIN1 PGR DAPK1 SP1 PTEN AKT1 RFX1 ATM BCL6 MAX PRKDC BDNF RAC1 PDPK1 NFATC1 MAP3K8 FGF2 ATR YY1 MAP3K7 AR OSM PPARG HGF ABL1 FOXO1 E2F1 RELA TNF PRKAA2 HIF1A FOS ARNT MAP2K1 FOXO3 SMAD3 CREB1 RUNX2 LCK NFKB1 PTK2B PRKCZ JUN STAT3 SMAD4 STAT1 FYN PPP2CA CREBBP CSK EGF RPS6KA3 TP53 EGFR PRKAA1 CDK1

Column: 41540_2025_493_MOESM4_ESM.xlsx-MES_SIF-Node2
Genes (46): PTK2B MAPK12 PRKAA1 CDK4 CSK GSK3A OSM RAC1 PIN1 LCK PDPK1 RPS6KA3 TFRC CREBBP PRKDC MAPK8 MAPK13 MAPK1 CDK1 DAPK1 PRKCZ PPP2CA PRKAA2 BDNF MAPKAPK2 CHEK2 EGFR AKT1 MAP2K1 FYN FGF2 MAP3K7 TNF AGT ATR ABL1 HGF GRK5 AKT2 PTEN CHEK1 EGF AKT3 MAP3K8 DYRK2 ATM

Column: 41540_2025_493_MOESM4_ESM.xlsx-AC_ATT-Nodes
Genes (75): E2F4 MAP3K7 CDK5 TFAP2A SP1 NOLC1 FOS MAPK12 MAPK14 MAPK11 ABL1 LCK RFX1 TBK1 PRKAA1 AHR MAPKAPK2 WT1 PTEN AGT AKT2 EGFR PRKCE TP53 AKT3 CSNK2A1 RPS6KA4 MAPK3 FYN NR2C2 PAK2 PRKDC CEBPA RIGI CSNK1A1 CDK9 RELA CREB1 PRKAR2B ATM CAMK2B PLK1 TRAF6 HIF1A STAT3 CSNK1E ELK1 AKT1 PRKCB FOXO3 RARA INSR RPS6KA2 CSK MAX SRC EGF PPP3CB MAPK10 IKBKB MAFB CHUK BCL6 PRKAR2A JUNB ETV1 CHEK1 CDK1 PSEN1 PPP3CA JUN PIM2 E2F1 CAMKK1 CDK6

Column: 41540_2025_493_MOESM4_ESM.xlsx-AC_SIF-Node1
Genes (63): STAT3 PRKCE E2F1 ETV1 FOXO3 JUNB PTEN PRKCB WT1 FOS ELK1 EGFR EGF MAPK14 RIGI MAPK11 RARA PPP3CA PRKAR2B PRKDC RELA PSEN1 AKT1 LCK PPP3CB PIM2 ABL1 SP1 SRC E2F4 TRAF6 MAFB MAP3K7 AHR MAPK3 PRKAR2A ATM CAMK2B PLK1 CDK1 RPS6KA4 TBK1 AKT2 CDK5 AKT3 CSNK2A1 NR2C2 HIF1A RPS6KA2 CEBPA JUN CDK6 NOLC1 MAX CSK INSR MAPK12 RFX1 CAMKK1 BCL6 FYN TFAP2A TP53

Column: 41540_2025_493_MOESM4_ESM.xlsx-AC_SIF-Node2
Genes (56): PIM2 FYN MAPK14 AKT2 PRKAR2B CDK9 E2F1 ABL1 MAP3K7 CREB1 PRKAA1 CSNK1E ATM MAPK12 TRAF6 PSEN1 CDK1 CHEK1 CAMKK1 PAK2 LCK AGT PPP3CA MAPK3 RPS6KA2 CSNK2A1 IKBKB PTEN SRC MAPKAPK2 EGFR PRKAR2A TBK1 RPS6KA4 HIF1A CSK NOLC1 CSNK1A1 TP53 PRKCB CDK6 INSR RIGI CDK5 MAPK10 SP1 CHUK MAPK11 PLK1 AKT1 PPP3CB AKT3 CAMK2B EGF PRKDC PRKCE

Column: 41540_2025_493_MOESM4_ESM.xlsx-NPC_ATT-Nodes
Genes (58): SRC FOS MYC MAPK1 CDK2 PAK2 YY1 AR EGR1 RELA IKBKB PAK4 PPP2CA TP53 STAT1 AKT3 E2F1 PTK2B AKT2 CDK6 BCL6 MITF CHEK1 SGK1 HIF1A CDK4 MAPK3 FGF2 MAFB CSK JUNB CHEK2 NR2C2 SP1 BUB1 PIM1 BRAF ABL1 SMAD3 IRF1 VEGFA YES1 TFAP2A STAT3 CDK1 AURKA PRKCE STAT2 ESR1 GSK3B EGFR NFKB1 FYN JUN AKT1 RARA CDK9 E2F4

Column: 41540_2025_493_MOESM4_ESM.xlsx-NPC_SIF-Node1
Genes (49): AKT2 PPP2CA MAPK1 STAT1 ESR1 BCL6 STAT3 JUN AKT3 PAK2 VEGFA RELA RARA GSK3B NR2C2 FGF2 NFKB1 CDK1 FYN MAPK3 E2F4 MAFB TP53 TFAP2A MITF PRKCE CDK2 SRC PTK2B JUNB AR EGR1 MYC FOS IRF1 AURKA E2F1 CSK SMAD3 HIF1A SGK1 STAT2 YY1 CDK9 YES1 SP1 ABL1 PAK4 AKT1

Column: 41540_2025_493_MOESM4_ESM.xlsx-NPC_SIF-Node2
Genes (32): CDK2 FGF2 GSK3B PTK2B MAPK3 IKBKB FYN PAK2 AURKA PIM1 CHEK1 YES1 PAK4 SRC AKT3 BUB1 CDK9 VEGFA CDK1 AKT2 EGFR AKT1 PRKCE SGK1 CDK4 CHEK2 ABL1 BRAF MAPK1 CSK PPP2CA CDK6

Column: 41540_2025_493_MOESM4_ESM.xlsx-OPC_ATT-Nodes
Genes (54): PAK2 TGFBR2 EGR1 STAT1 PAK1 NR2C2 MAPK11 USF1 CHEK1 IL1B MAFB JUN PIM3 RARA E2F1 IKBKB STAT3 CHEK2 PIM1 IGF1R PRKCZ RPS6KA5 TP53 JUNB AURKA STAT5A GSK3B PIM2 PDPK1 MAPK3 AR MAPK1 EGFR AKT3 ABL1 FOS ATM MAPK8 CDK2 PTEN STAT2 YY1 PRKD1 TGFB1 PRKCA ARAF NFKB1 FOXO3 RELA MAP2K1 PRKACA PPP2CA HIF1A PRKDC

Column: 41540_2025_493_MOESM4_ESM.xlsx-OPC_SIF-Node1
Genes (39): PRKACA PAK1 STAT1 FOS TGFBR2 MAPK1 MAPK3 PRKCA STAT3 E2F1 MAPK8 JUNB EGR1 ATM STAT5A NR2C2 IL1B IGF1R FOXO3 TP53 PRKDC RELA PDPK1 YY1 AR STAT2 AKT3 USF1 PAK2 PPP2CA RARA JUN PRKCZ HIF1A NFKB1 MAP2K1 RPS6KA5 TGFB1 MAFB

Column: 41540_2025_493_MOESM4_ESM.xlsx-OPC_SIF-Node2
Genes (35): EGFR PIM2 TGFBR2 MAPK3 MAPK11 MAPK1 PIM1 IGF1R PRKACA PAK1 PAK2 PIM3 ARAF PRKD1 RPS6KA5 PPP2CA ATM STAT5A PRKCZ MAPK8 CHEK1 AURKA ABL1 PTEN MAP2K1 IKBKB IL1B TGFB1 GSK3B PRKDC PDPK1 CDK2 CHEK2 PRKCA AKT3

Column: 41540_2025_493_MOESM4_ESM.xlsx-All_ATT-Nodes
Genes (143): SMAD4 CDK5 RPS6KA3 CDK9 TBK1 AURKA PRKAR2A IGF1R PTEN GSK3A SP1 ARNT JUNB AGT ESR1 AHR PRKAA1 MAX MAFB TRAF6 PRKAR2B SMAD3 ELK1 EGR1 PRKCA WT1 TFAP2A MITF IRF1 STAT1 PPARG CAMK2B PPP3CB PRKACA CSNK1A1 MAPK3 PIM2 EGF CDK6 STAT2 MAPK14 GSK3B CHEK2 PIM1 MAPK1 PPP3CA TP53 SRC YES1 STAT5A RUNX2 SGK1 TGFBR2 NFKB1 LCK CSNK1E EGFR FOXO1 CDK4 GRK5 DAPK1 FOXO3 PSEN1 RELA CEBPA MAP2K1 FYN IL1B CHEK1 MAP3K7 RPS6KA4 CDK2 PDPK1 PRKAA2 PRKD1 IKBKB E2F1 TGFB1 HIF1A PRKCZ NOLC1 PIM3 AKT1 ABL1 BUB1 BDNF AR BCL6 PTK2B MAPK11 RIGI PRKDC JUN PPP2CA MAPK8 ARAF DYRK2 PAK1 STAT3 CSK PRKCB PAK2 CREB1 MAPKAPK2 CREBBP RPS6KA5 E2F4 AKT2 ATM NFATC1 RARA CHUK ATR MAPK12 VEGFA YY1 CDK1 MAPK13 RPS6KA2 OSM PAK4 PIN1 PLK1 HGF MYC BRAF PGR FOS USF1 CSNK2A1 PRKCE TNF MAPK10 INSR RAC1 CAMKK1 MAP3K8 NR2C2 FGF2 RFX1 TFRC ETV1 AKT3

Column: 41540_2025_493_MOESM4_ESM.xlsx-All_SIF-Node1
Genes (122): CSNK2A1 SP1 SMAD4 ATM MAPK11 AKT2 YES1 INSR PAK2 BDNF PTEN RARA PRKAA1 TRAF6 MAX E2F4 CDK5 MAP3K8 RPS6KA4 ELK1 PRKCB STAT5A CSK ARNT SMAD3 PRKDC PPARG TGFB1 MAPK1 PPP2CA FOXO1 NFKB1 PSEN1 YY1 PGR MAFB TGFBR2 CREB1 EGF MAP2K1 RPS6KA5 EGR1 RUNX2 STAT3 PRKCE LCK PIN1 IGF1R PRKCZ RPS6KA2 FOS GSK3B NOLC1 HIF1A JUNB MAPK3 RIGI CEBPA PRKACA ESR1 TBK1 IL1B OSM MAPK8 AURKA ATR IRF1 PTK2B AHR RAC1 FYN PLK1 BCL6 RELA NR2C2 MYC PAK4 RPS6KA3 CDK6 HGF PIM2 PDPK1 DAPK1 PRKAR2A E2F1 CDK2 WT1 TP53 JUN EGFR MITF PPP3CA SRC CAMK2B SGK1 PRKAR2B PPP3CB MAPK14 TFAP2A ETV1 PRKCA PRKAA2 AKT1 MAP3K7 STAT2 FOXO3 CDK1 ABL1 VEGFA CREBBP STAT1 FGF2 AR RFX1 AKT3 TNF MAPK12 NFATC1 CDK9 PAK1 USF1 CAMKK1

Column: 41540_2025_493_MOESM4_ESM.xlsx-All_SIF-Node2
Genes (105): AKT3 PTK2B PRKAR2A DYRK2 HIF1A FGF2 PRKCA TNF PPP3CB PRKACA CHEK2 RPS6KA5 DAPK1 MAPK13 PRKAA2 CSNK1A1 ATR EGF FYN MAPK11 TBK1 CREBBP AKT2 BRAF CDK9 VEGFA PRKAA1 OSM PIM2 CSNK1E TRAF6 TFRC GSK3A GSK3B RPS6KA2 TGFBR2 SRC PAK4 PTEN E2F1 PPP3CA MAP3K8 PRKCE CSK NOLC1 BUB1 IGF1R HGF PAK1 PIM1 GRK5 MAP2K1 CREB1 CSNK2A1 PAK2 PPP2CA TP53 MAPK1 PRKDC AGT MAPK12 MAPK3 MAP3K7 CHEK1 BDNF STAT5A CDK5 RAC1 IKBKB CDK1 MAPK14 PDPK1 PRKD1 CDK4 PRKCB SGK1 MAPKAPK2 AKT1 CAMK2B RPS6KA3 ABL1 ARAF TGFB1 IL1B SP1 PSEN1 RPS6KA4 RIGI PIN1 CDK2 YES1 PRKCZ EGFR AURKA MAPK8 PIM3 LCK CAMKK1 INSR PLK1 ATM PRKAR2B MAPK10 CDK6 CHUK
